Paper: PMC8538170
Source: Rummagene, which extracts columns of genes from supplementary tables. Genes are given as human symbols even where the study used another organism, and not in the table's order.

Column: pharmaceuticals-14-01033.nxml--1_Day
Caption: **Table 1**  Physical and chemical characterization of the 8 formulations obtained by 23 factorial experiment after one and 60 days of preparation and storage at 30 °CFormulationF1F2F3F4F5F6F7F8
Genes (6): F5 F7 F8 F2 ATP5PF F3
